Gene lists read by software from the paper's tables and supplementary files (Rummagene). Names were converted to human gene symbols, whatever the organism studied; row order is not kept.

Genes (5): MMP14, MMP2, MMP7, MMP9, TIMP1
Column: or-27-04-1049.nxml--Unnamed_0
Caption: with the C index was poor. The AUROC values ranged from 0.48 to 0.65 (**Table IV**)  MMP and TIMP expressions in tumors and survival outcomeCharacteristicsMMP-2EpithelialStromalMMP-7MMP-9MT1-MMPTIMP-1TIMP-2

Paper: PMC3583568
